Paper: PMC3111251
Gene lists read by software from the paper's tables and supplementary files (Rummagene). Names were converted to human gene symbols, whatever the organism studied; row order is not kept.

Column: v1.xml-Table_1-2009_Nomenclature
Genes (11): LDLR, LRP1, LRP11, LRP12, LRP2, LRP3, LRP4, LRP5, LRP6, LRP8, VLDLR

Column: v1.xml-Table_3-Gene
Genes (17): AMER1, APC, AXIN1, AXIN2, DACT1, FZD4, LRP5, LRP6, RSPO4, SOST, VANGL1, WNT10A, WNT10B, WNT3, WNT4, WNT5B, WNT7A
